Paper: PMC5358527
Gene lists read by software from the paper's tables and supplementary files (Rummagene). Names were converted to human gene symbols, whatever the organism studied; row order is not kept.

Column: 00026-2016.nxml--Gene_symbol
Caption: PMA treatment alone. The majority of these genes (5396) showed two- to threefold differences. **Table 1**  Top 10 up- and downregulated genes following Calogen treatment of PMA/THP-1 cellsIL8ANGPTL4CXCL3FBXW10CCL20GPR56ADORA2ACCL4XLOC_000604MS4A6AGPA33MRVI1CX3CR1GPR34ENHOLOC100505633MNDA
Genes (15): ADGRG1 ADORA2A ANGPTL4 CCL20 CCL4 CX3CR1 CXCL3 CXCL8 ENHO FBXW10 GPA33 GPR34 IRAG1 MNDA MS4A6A
